Paper: PMC3415021
Gene lists read by software from the paper's tables and supplementary files (Rummagene). Names were converted to human gene symbols, whatever the organism studied; row order is not kept.

Column: e-68-o2582.pdf-0-Unnamed_0
Genes (11): C2 C3 C4A C5 C6 C7 H1-1 H1-2 H1-5 HMX1 RLN2
